Paper: PMC9584907
Gene lists read by software from the paper's tables and supplementary files (Rummagene). Names were converted to human gene symbols, whatever the organism studied; row order is not kept.

Column: 41467_2022_33785_MOESM3_ESM.xlsx-top_100_cl1_vs_cl2_zscore_PPR-TF
Caption: were ranked based on the absolute difference between the mean TF PageRank z-scores from CL**1**  Supplementary Dataset 1
Genes (99): ALX1 ARID5B BACH1 BCL6 BMAL2 BRCA1 CDX1 CEBPA CEBPD CREB1 CREB3L1 CREB3L2 CTCF CUX1 DBP DLX3 DLX5 DNMT1 E2F1 E2F3 E2F5 E2F7 EBF1 ERF ETS1 ETV1 ETV4 ETV7 FOSL1 FOSL2 FOXC2 FOXD2 FOXM1 FOXO1 FOXO4 GATA6 GLI1 HLF HLX HMGA1 IRF2 IRF6 IRF7 IRF9 IRX6 KLF15 KLF5 KLF7 MAF MAFB MAFK MAZ MEF2B MITF MSX2 MXI1 MYB MYF6 MZF1 NFATC2 NFE2L1 NFIL3 NKX1-2 NR0B1 NR2F1 NR4A3 NRL PGR PPARG PRDM16 RARA RFX1 RUNX2 SMARCC1 SMARCC2 SOX12 SOX4 SP2 SREBF1 STAT1 STAT2 STAT3 STAT5A STAT5B STAT6 TCF3 TCF4 TCF7 TCF7L2 THRA THRB TP53 VTN XBP1 ZNF333 ZNF354C ZNF423 ZNF740 ZNF784

Column: 41467_2022_33785_MOESM4_ESM.txt--M
Caption: cluster-specific TFs’ regulatees are consistent with those of all the 589 DEGs (expression change >**2**)  Supplementary Dataset 2
Genes (509): ABCA6 ABCA8 ACKR3 ACSS1 ACTC1 ADAMTS3 ADAMTS4 ADGRE5 ADGRG6 ADGRL4 ADTRP AGTR1 AK8 AKR1C1 AKR1C2 AKR1C3 ANKS1B ANLN APCDD1L APOBEC3D APOL3 APOLD1 ARHGAP11A ARHGAP18 ARHGAP20 ARHGAP28 ARHGEF3 ASF1B ASPM ATAD2 ATAD3A ATAD5 ATP8B4 AUNIP AURKA AURKB BCL2L11 BIRC3 BIRC5 BLM BMF BMP2 BRCA1 BRCA2 BRIP1 BTC BUB1 BUB1B BUB3 C18orf54 C1orf167 C21orf58 C5orf34 CCDC15 CCDC85C CCIN CCNA2 CCNB1 CCNB2 CCNE2 CCNF CD14 CD40 CD72 CDC20 CDC25A CDC25C CDC45 CDC6 CDC7 CDCA3 CDCA4 CDCA5 CDCA8 CDCP1 CDK1 CDK15 CDK2 CDKN1C CDKN2D CDT1 CEBPA CENPA CENPE CENPF CENPI CENPK CENPL CENPM CENPN CENPO CENPQ CENPU CENPW CEP152 CEP55 CEP72 CERS4 CFI CHAC2 CHAF1A CHAF1B CHI3L2 CHTF18 CIMAP3 CIP2A CKAP2 CKAP2L CKS1B CKS2 CLDN23 CLEC2B CLEC3B CLIC2 CLIC6 CLSPN CNGA3 CPAP CPB1 CSMD2 CTHRC1 CYRIA DAPK2 DBF4 DBF4B DCLRE1B DDIAS DEPDC1 DEPDC1B DEPP1 DIAPH3 DLGAP5 DLX1 DMC1 DNAJC9 DOCK2 DPF1 DSN1 DTL DUSP4 DYNLT5 E2F1 E2F7 E2F8 ECM2 ECT2 EIF4EBP3 ELOVL3 EME1 EMILIN2 EML6 EPHX2 ERCC6L ESCO2 ESPL1 ETV4 ETV7 EXO1 EZH2 F3 FABP5 FAM111B FAM184A FAM20A FAM47E FANCA FANCB FANCD2 FANCI FAXDC2 FBXO16 FBXO48 FBXO5 FEN1 FGF5 FGF7 FHIT FIRRM FMO4 FOSL1 FOXC2 FSBP FUT1 GALNT15 GALNT18 GAP43 GBP2 GCNT3 GEN1 GINS1 GINS2 GINS3 GINS4 GLI1 GLIPR1 GMPPB GPRIN1 GSTCD GSTM3 GTSE1 H1-1 H1-2 H1-4 H1-5 H2AC12 H2AC15 H2AC7 H2AC8 H2AX H2AZ1 H2BC11 H2BC12 H2BC12L H2BC13 H2BC14 H2BC15 H2BC17 H2BC18 H2BC3 H2BC5 H3C12 H3C2 H3C3 H4C13 H4C14 H4C2 H4C3 H4C4 H4C5 H4C8 HASPIN HAUS5 HAUS8 HELLS HIRIP3 HJURP HMGB2 HMMR HOGA1 HR HROB HTR2B IFIT1 IFIT2 IGFBP5 IL11 IL18R1 IL1R2 IL6R INCENP INMT INSYN2A INSYN2B IQGAP3 ISG20 KBTBD8 KCND3 KIF11 KIF14 KIF15 KIF18A KIF18B KIF20B KIF22 KIF23 KIF24 KIF2C KIF4A KIFC1 KLF15 KNL1 KNSTRN KNTC1 KPNA2 LETM2 LIG1 LIN9 LMCD1 LMNB1 LOXL3 LRR1 LRRN4CL LRWD1 LSR LTBP1 LVRN MAD2L1 MAFB MAMSTR MAN1C1 MAP2K6 MASTL MBP MCM10 MCM2 MCM5 MCM7 MCM8 MELK MFSD2A MICAL2 MIS18A MITF MKI67 MMP1 MMS22L MND1 MPP4 MPZ MT2A MTBP MTFR2 MXD3 MXRA5 N4BP2L1 NAGS NATD1 NAV3 NCAPG NCAPG2 NCAPH NCAPH2 NDC80 NEB NEIL3 NEK2 NES NIPSNAP3B NOCT NR0B1 NREP NUF2 NUSAP1 OCLN OIP5 ORC1 ORC6 OVGP1 PALM PAQR4 PBK PCDHB13 PCDHGC5 PHKG1 PI16 PIMREG PKIA PKM PLAAT4 PLCB4 PLD1 PLK1 PLK4 PLXDC1 PLXNC1 PNMA8B PNP POC1A POLA2 POLD1 POLE2 POLQ PORCN PPM1L PRC1 PRCD PRIM1 PRR11 PRXL2A PSG1 PSMC3IP PSPH PSRC1 PTGES PTPRF PTTG1 RAB20 RAB27B RAB33A RACGAP1 RAD51 RAD51AP1 RAD54B RAD54L RADX RAET1G RASA4 RASA4B RBL1 RDH10 RECQL4 REEP4 RENBP RETREG1 RFC2 RFC3 RFC4 RFLNB RHBDL2 RIBC2 RIPK4 RNASEH2A RPL39L RRAGD RRM2 RSPO2 RTKN2 RTN4RL1 RTP4 RUBCNL RUMY1 RUMY2 RUMY3 RUMY4 S1PR3 SACK1D SASS6 SAXO2 SCG2 SELENOP SERPINE1 SERPING1 SFXN2 SGO1 SGO2 SHCBP1 SHF SIRAL2 SKA1 SKA3 SLC2A12 SLC40A1 SLC7A5 SLPI SMAGP SMC4 SMIM43 SMTN SNX10 SOD2 SORBS2 SPAG5 SPC24 SPC25 SPDL1 SPR STC1 STEAP4 STIL STON2 SULT1A1 SUV39H1 TACC3 TACR2 TAMALIN TBXAS1 TBXT TCF19 TCF7 TEDC1 TEDC2 TEX30 TG THBD TICRR TIMELESS TIPARP TK1 TMEM106A TMEM140 TMEM158 TMEM86A TMPO TMT1A TNFAIP3 TNNC2 TONSL TOP2A TPRG1 TPX2 TRAIP TRIP13 TROAP TSPAN2 TTK TUBA1B TUBA1C TUBB TUBB3 TUBB4B TUBB6 UBE2C UBE2S UBE2T UHRF1 VWA5A WDHD1 WDR62 WDR76 WRAP53 XRCC2 XRCC3 ZGRF1 ZNF367 ZNF530 ZNF724 ZNF730 ZWILCH ZWINT
